Source: Rummagene, which extracts columns of genes from supplementary tables. Genes are given as human symbols even where the study used another organism, and not in the table's order.

Genes (20): ABL1 ABL2 ALK AXL BLK BMX BTK CSF1R DDR1 DDR2 EPHA1 EPHA2 EPHA3 EPHA4 EPHA5 EPHA6 EPHA8 EPHB1 EPHB2 PLK1
Column: DataSheet1.docx-8-Target

Genes (20): FES FGFR1 FGFR2 FGFR3 FGFR4 FGR FRK FYN HCK IGF1R INSRR ITK JAK1 MAP3K20 PIM1 RAF1 ROS1 TYRO3 YES1 ZAP70
Column: DataSheet1.docx-8-Target_1

Genes (20): CDK1 CDK2 EPHB3 EPHB4 ERBB2 JAK2 JAK3 KIT LTK LYN MERTK MET MST1R MUSK NTRK1 NTRK2 NTRK3 PDGFRA PDGFRB PTK2
Column: DataSheet1.docx-8-Target_2

Paper: PMC11830721
